Paper: PMC5325267
Gene lists read by software from the paper's tables and supplementary files (Rummagene). Names were converted to human gene symbols, whatever the organism studied; row order is not kept.

Column: pone.0172625.s008.docx-0-Gene_Name
Caption: described [11] and for NK ligands were custom prepared by Yale Oligo Synthesis Resource (**S2 Table**)  Sequences for all the primers used for qPCR.(DOCX)  Click here for additional data file
Genes (8): MICA, MICB, RAET1E, RAET1G, RAET1L, ULBP1, ULBP2, ULBP3

Column: pone.0172625.s007.docx-0-Ab
Caption: FBS for up to 48 h. Anti-CD107a antibody (conjugated with PE-CF594 or allophycocyanin (APC), **S1 Table**  Antibodies used for flow cytometry and mass cytometry.(DOCX)  Click here for additional data file
Genes (24): B3GAT1, CD14, CD19, CD226, CD33, CD4, CD69, CD7, CD8A, IFNA1, IL10, IL17A, KIR2DL1, KIR2DL3, KIR2DS4, KIR3DL1, KLRC1, KLRC2, KLRD1, KLRK1, LAMP1, LILRB1, NCAM1, NCR3
